Source: Rummagene, which extracts columns of genes from supplementary tables. Genes are given as human symbols even where the study used another organism, and not in the table's order.

Genes (9): EIF1AY RPS4Y1 RPS4Y2 DDX3Y ZFY UTY USP9Y KDM5D NLGN4Y
Column: 13287_2018_1118_MOESM9_ESM.xlsx-Y-chr_expression-SYMBOL
Caption: a separate analysis of DNA methylation in myoblasts versus myotubes from men (Additional file **9**)  DNA methylation and mRNA expression data on the Y-chromosome in myoblasts versus myotubes from 13 men. Different Excel sheets correspond to DNA methylation data and mRNA expression data respectively. (XLSX 61 kb)

Paper: PMC6332625 (part 3 of 3)
